Paper: PMC4062101
Source: Rummagene, which extracts columns of genes from supplementary tables. Genes are given as human symbols even where the study used another organism, and not in the table's order.

Column: v1.xml-Table_1-Overlap
Genes (29): SPATA13, ST8SIA6, ST6GAL1, GLYAT, RBP1, AHNAK, SCHIP1, FYB1, DNAJC10, CD63, CCND1, MIF, MPO, S100A6, TCF7L2, CPA3, PILRA, FRZB, SOCS2, SIGLEC5, SUSD5, CDH1, LRRFIP2, BTNL9, VLDLR, LYZ, ITM2B, GPNMB, RPL4
